Paper: PMC3836234 (part 7 of 7)
Gene lists read by software from the paper's tables and supplementary files (Rummagene). Names were converted to human gene symbols, whatever the organism studied; row order is not kept.

Column: NIHMS53739-supplement-6.xlsx-Gene_sets-Unnamed_781
Caption: The list of the specific gene sets analysed and their sources are available in **Supplementary Table 4**
Genes (5): TST, RELB, POLD1, ANKFN1, MTMR12

Column: NIHMS53739-supplement-6.xlsx-Gene_sets-Unnamed_784
Caption: The list of the specific gene sets analysed and their sources are available in **Supplementary Table 4**
Genes (5): FTO, TTC9, DAG1, RFC5, TNFAIP3

Column: NIHMS53739-supplement-6.xlsx-Gene_sets-Unnamed_786
Caption: The list of the specific gene sets analysed and their sources are available in **Supplementary Table 4**
Genes (5): PSG9, MARK1, ANKRD12, GSN, PANX2

Column: NIHMS53739-supplement-6.xlsx-Gene_sets-Unnamed_787
Caption: The list of the specific gene sets analysed and their sources are available in **Supplementary Table 4**
Genes (5): TNFAIP8, TBC1D5, PASK, RAPH1, BKGD

Column: NIHMS53739-supplement-6.xlsx-Gene_sets-Unnamed_789
Caption: The list of the specific gene sets analysed and their sources are available in **Supplementary Table 4**
Genes (5): FN1, TRABD, ZSCAN1, PRMT1, PRRG4

Column: NIHMS53739-supplement-6.xlsx-Gene_sets-Unnamed_790
Caption: The list of the specific gene sets analysed and their sources are available in **Supplementary Table 4**
Genes (5): ACTN1, BPIFA1, CSF1, B3GALNT2, HOXA3

Column: NIHMS53739-supplement-6.xlsx-Gene_sets-Unnamed_791
Caption: The list of the specific gene sets analysed and their sources are available in **Supplementary Table 4**
Genes (5): MACF1, TUBB3, PKM, ZBTB38, CFAP92

Column: NIHMS53739-supplement-6.xlsx-Gene_sets-Unnamed_792
Caption: The list of the specific gene sets analysed and their sources are available in **Supplementary Table 4**
Genes (5): PWWP2A, RCAN2, ISM1, CENPK, RPS6KA1

Column: NIHMS53739-supplement-6.xlsx-Gene_sets-Unnamed_794
Caption: The list of the specific gene sets analysed and their sources are available in **Supplementary Table 4**
Genes (5): SLC20A1, BDKRB1, MECOM, LAT2, RBMX

Column: NIHMS53739-supplement-6.xlsx-Gene_sets-Unnamed_795
Caption: The list of the specific gene sets analysed and their sources are available in **Supplementary Table 4**
Genes (5): MOB3B, GPHN, TBC1D1, TNFRSF10B, KCNC3

Column: NIHMS53739-supplement-6.xlsx-Gene_sets-Unnamed_797
Caption: The list of the specific gene sets analysed and their sources are available in **Supplementary Table 4**
Genes (5): CDHR2, PRPS1, DENND4C, C1orf159, SYNPO

Column: NIHMS53739-supplement-6.xlsx-Gene_sets-Unnamed_798
Caption: The list of the specific gene sets analysed and their sources are available in **Supplementary Table 4**
Genes (5): MDFIC, RPS6KA2, IFNGR1, RASGEF1B, SYDE1

Column: NIHMS53739-supplement-6.xlsx-Gene_sets-Unnamed_800
Caption: The list of the specific gene sets analysed and their sources are available in **Supplementary Table 4**
Genes (5): HCK, INPP1, ETS2, GABRR1, EPPIN

Column: NIHMS53739-supplement-6.xlsx-Gene_sets-Unnamed_801
Caption: The list of the specific gene sets analysed and their sources are available in **Supplementary Table 4**
Genes (5): CLU, CENPL, LDLR, PPP3CA, PSME1

Column: NIHMS53739-supplement-6.xlsx-Gene_sets-Unnamed_802
Caption: The list of the specific gene sets analysed and their sources are available in **Supplementary Table 4**
Genes (5): EXTL3, MSI2, PRDX2, TNPO2, ITGB2

Column: NIHMS53739-supplement-6.xlsx-Gene_sets-Unnamed_803
Caption: The list of the specific gene sets analysed and their sources are available in **Supplementary Table 4**
Genes (5): MCCC2, PHLPP1, PRIM2, KRT16, HMBS

Column: NIHMS53739-supplement-6.xlsx-Gene_sets-Unnamed_804
Caption: The list of the specific gene sets analysed and their sources are available in **Supplementary Table 4**
Genes (5): SKIC8, GOLGA8B, PRMT2, RBM3, AKAP6

Column: NIHMS53739-supplement-6.xlsx-Gene_sets-Unnamed_806
Caption: The list of the specific gene sets analysed and their sources are available in **Supplementary Table 4**
Genes (5): TMEM160, PECR, TTC7A, TRRAP, THBS1

Column: NIHMS53739-supplement-6.xlsx-Gene_sets-Unnamed_808
Caption: The list of the specific gene sets analysed and their sources are available in **Supplementary Table 4**
Genes (5): CEP126, NRBP2, SPATS2, GATA3, ZNF496

Column: NIHMS53739-supplement-6.xlsx-Gene_sets-Unnamed_809
Caption: The list of the specific gene sets analysed and their sources are available in **Supplementary Table 4**
Genes (5): MIDEAS, NFKB2, TDRKH, LIMA1, MLLT3

Column: NIHMS53739-supplement-6.xlsx-Gene_sets-Unnamed_811
Caption: The list of the specific gene sets analysed and their sources are available in **Supplementary Table 4**
Genes (5): PHACTR3, LIMCH1, FKBP1A, CDT1, ESRP1

Column: NIHMS53739-supplement-6.xlsx-Gene_sets-Unnamed_813
Caption: The list of the specific gene sets analysed and their sources are available in **Supplementary Table 4**
Genes (5): PROSER2, MTHFD2L, UBE2T, PPL, MGLL

Column: NIHMS53739-supplement-6.xlsx-Gene_sets-Unnamed_816
Caption: The list of the specific gene sets analysed and their sources are available in **Supplementary Table 4**
Genes (5): SHCBP1, RRBP1, CA8, CDK14, PCMTD1

Column: NIHMS53739-supplement-6.xlsx-Gene_sets-Unnamed_818
Caption: The list of the specific gene sets analysed and their sources are available in **Supplementary Table 4**
Genes (5): TGFB2, SDCBP2, CPNE8, LIFR, GLMN

Column: NIHMS53739-supplement-6.xlsx-Gene_sets-Unnamed_820
Caption: The list of the specific gene sets analysed and their sources are available in **Supplementary Table 4**
Genes (5): ST6GAL1, ANXA10, CEP85, MARCHF7, HMGB3

Column: NIHMS53739-supplement-6.xlsx-Gene_sets-Unnamed_821
Caption: The list of the specific gene sets analysed and their sources are available in **Supplementary Table 4**
Genes (5): WDR6, DMXL1, G2E3, PVR, OGFRL1

Column: NIHMS53739-supplement-6.xlsx-Gene_sets-Unnamed_822
Caption: The list of the specific gene sets analysed and their sources are available in **Supplementary Table 4**
Genes (5): ALDH3A2, HNRNPDL, KHDRBS3, TAP2, H4C3

Column: NIHMS53739-supplement-6.xlsx-Gene_sets-Unnamed_823
Caption: The list of the specific gene sets analysed and their sources are available in **Supplementary Table 4**
Genes (5): MIS18A, IL6ST, CYCS, TNS3, TGFBRAP1

Column: NIHMS53739-supplement-6.xlsx-Gene_sets-Unnamed_824
Caption: The list of the specific gene sets analysed and their sources are available in **Supplementary Table 4**
Genes (5): GATA3, IKZF4, SLC22A3, PCCA, FFAR4

Column: NIHMS53739-supplement-6.xlsx-Gene_sets-Unnamed_825
Caption: The list of the specific gene sets analysed and their sources are available in **Supplementary Table 4**
Genes (5): PHF3, OLFM3, SLC2A4RG, FZD1, CD302

Column: NIHMS53739-supplement-6.xlsx-Gene_sets-Unnamed_826
Caption: The list of the specific gene sets analysed and their sources are available in **Supplementary Table 4**
Genes (5): IER5L, PHLDA1, FZD5, RBM39, ZNF420

Column: NIHMS53739-supplement-6.xlsx-Gene_sets-Unnamed_827
Caption: The list of the specific gene sets analysed and their sources are available in **Supplementary Table 4**
Genes (5): ASAP1, RAB20, NFYB, PDLIM1, CCNL1

Column: NIHMS53739-supplement-6.xlsx-Gene_sets-Unnamed_828
Caption: The list of the specific gene sets analysed and their sources are available in **Supplementary Table 4**
Genes (5): RNF44, TPTE, RFC4, SLC30A5, ZNF420

Column: NIHMS53739-supplement-6.xlsx-Gene_sets-Unnamed_830
Caption: The list of the specific gene sets analysed and their sources are available in **Supplementary Table 4**
Genes (5): SAMD4A, EHD1, SH3RF1, DMPK, CCNG2

Column: NIHMS53739-supplement-6.xlsx-Gene_sets-Unnamed_832
Caption: The list of the specific gene sets analysed and their sources are available in **Supplementary Table 4**
Genes (5): LRRC8C, CADM1, KNSTRN, ANKRD13B, ZNF585A

Column: NIHMS53739-supplement-6.xlsx-Gene_sets-Unnamed_833
Caption: The list of the specific gene sets analysed and their sources are available in **Supplementary Table 4**
Genes (5): PTPRE, C5orf15, FOSL2, PSG6, AMOTL2

Column: NIHMS53739-supplement-6.xlsx-Gene_sets-Unnamed_834
Caption: The list of the specific gene sets analysed and their sources are available in **Supplementary Table 4**
Genes (5): LHFPL6, CAVIN2, NPDC1, LACC1, GALNT3

Column: NIHMS53739-supplement-6.xlsx-Gene_sets-Unnamed_835
Caption: The list of the specific gene sets analysed and their sources are available in **Supplementary Table 4**
Genes (5): ARSD, RDH10, SHC4, PLPP2, DFFA

Column: NIHMS53739-supplement-6.xlsx-Gene_sets-Unnamed_836
Caption: The list of the specific gene sets analysed and their sources are available in **Supplementary Table 4**
Genes (5): MEIS1, NUP210, MALT1, RAB31, CRY1

Column: NIHMS53739-supplement-6.xlsx-Gene_sets-Unnamed_837
Caption: The list of the specific gene sets analysed and their sources are available in **Supplementary Table 4**
Genes (5): LRRK2, OVOL1, NASP, KRT8, ELOVL7

Column: NIHMS53739-supplement-6.xlsx-Gene_sets-Unnamed_839
Caption: The list of the specific gene sets analysed and their sources are available in **Supplementary Table 4**
Genes (5): ARK2N, ARMCX2, PHYHIPL, BMAL2, TC2N

Column: NIHMS53739-supplement-6.xlsx-Gene_sets-Unnamed_842
Caption: The list of the specific gene sets analysed and their sources are available in **Supplementary Table 4**
Genes (5): ARFGEF3, MAGI1, MAP1B, ECPAS, CYP2U1

Column: NIHMS53739-supplement-6.xlsx-Gene_sets-Unnamed_843
Caption: The list of the specific gene sets analysed and their sources are available in **Supplementary Table 4**
Genes (5): TOP3B, RASSF7, EXOSC8, CPNE2, MUC5AC

Column: NIHMS53739-supplement-6.xlsx-Gene_sets-Unnamed_845
Caption: The list of the specific gene sets analysed and their sources are available in **Supplementary Table 4**
Genes (5): LIMA1, NR2F1, H2AZ1, SPATA18, ADD1

Column: NIHMS53739-supplement-6.xlsx-Gene_sets-Unnamed_847
Caption: The list of the specific gene sets analysed and their sources are available in **Supplementary Table 4**
Genes (5): ING3, DAPK1, IL6ST, IDH1, SYNGR2

Column: NIHMS53739-supplement-6.xlsx-Gene_sets-Unnamed_848
Caption: The list of the specific gene sets analysed and their sources are available in **Supplementary Table 4**
Genes (5): TMEM205, PIK3R1, ARHGEF16, NEK2, GLS2

Column: NIHMS53739-supplement-6.xlsx-Gene_sets-Unnamed_850
Caption: The list of the specific gene sets analysed and their sources are available in **Supplementary Table 4**
Genes (5): CSNK1G3, NTMT1, CDC42SE2, CLSPN, KNL1

Column: NIHMS53739-supplement-6.xlsx-Gene_sets-Unnamed_852
Caption: The list of the specific gene sets analysed and their sources are available in **Supplementary Table 4**
Genes (5): PDP1, CYLD, KRTAP4-8, LIMCH1, TMEM237

Column: NIHMS53739-supplement-6.xlsx-Gene_sets-Unnamed_856
Caption: The list of the specific gene sets analysed and their sources are available in **Supplementary Table 4**
Genes (5): GAREM1, SYTL4, MED26, LMNB2, NGEF

Column: NIHMS53739-supplement-6.xlsx-Gene_sets-Unnamed_857
Caption: The list of the specific gene sets analysed and their sources are available in **Supplementary Table 4**
Genes (5): OFD1, CDCP1, BIN1, AFDN, AP4E1

Column: NIHMS53739-supplement-6.xlsx-Gene_sets-Unnamed_859
Caption: The list of the specific gene sets analysed and their sources are available in **Supplementary Table 4**
Genes (5): BAG1, RIF1, RNF144B, RNF150, RAD1

Column: NIHMS53739-supplement-6.xlsx-Gene_sets-Unnamed_860
Caption: The list of the specific gene sets analysed and their sources are available in **Supplementary Table 4**
Genes (5): ZEB1, ABCC4, IL6ST, SLC44A5, MAP2K1

Column: NIHMS53739-supplement-6.xlsx-Gene_sets-Unnamed_861
Caption: The list of the specific gene sets analysed and their sources are available in **Supplementary Table 4**
Genes (5): BMP6, ITGB5, CCNY, CLDN1, CENPA

Column: NIHMS53739-supplement-6.xlsx-Gene_sets-Unnamed_862
Caption: The list of the specific gene sets analysed and their sources are available in **Supplementary Table 4**
Genes (5): CLEC1B, FIBIN, SUV39H1, TNFSF9, MCF2

Column: NIHMS53739-supplement-6.xlsx-Gene_sets-Unnamed_864
Caption: The list of the specific gene sets analysed and their sources are available in **Supplementary Table 4**
Genes (5): GNG11, SPRY1, NPEPL1, UQCC2, BDH1

Column: NIHMS53739-supplement-6.xlsx-Gene_sets-Unnamed_866
Caption: The list of the specific gene sets analysed and their sources are available in **Supplementary Table 4**
Genes (5): ASAP1, FBLIM1, BTN3A3, FSTL1, ZNF398

Column: NIHMS53739-supplement-6.xlsx-Gene_sets-Unnamed_867
Caption: The list of the specific gene sets analysed and their sources are available in **Supplementary Table 4**
Genes (5): SLC60A1, NABP1, TIA1, TXNIP, ATAD2

Column: NIHMS53739-supplement-6.xlsx-Gene_sets-Unnamed_870
Caption: The list of the specific gene sets analysed and their sources are available in **Supplementary Table 4**
Genes (5): EVL, STC2, ZFP90, CTLA4, TEAD1

Column: NIHMS53739-supplement-6.xlsx-Gene_sets-Unnamed_873
Caption: The list of the specific gene sets analysed and their sources are available in **Supplementary Table 4**
Genes (5): LIPH, COL28A1, GALNT18, CENPU, ZNF655

Column: NIHMS53739-supplement-6.xlsx-Gene_sets-Unnamed_875
Caption: The list of the specific gene sets analysed and their sources are available in **Supplementary Table 4**
Genes (5): CDK14, NDC1, PCDHB10, DYRK2, WDR6

Column: NIHMS53739-supplement-6.xlsx-Gene_sets-Unnamed_876
Caption: The list of the specific gene sets analysed and their sources are available in **Supplementary Table 4**
Genes (5): GABRE, MTHFD2L, IFNAR2, INHA, FUOM

Column: NIHMS53739-supplement-6.xlsx-Gene_sets-Unnamed_877
Caption: The list of the specific gene sets analysed and their sources are available in **Supplementary Table 4**
Genes (5): SAMD9L, FBXO5, SH2D3A, ST3GAL6, TUT7

Column: NIHMS53739-supplement-6.xlsx-Gene_sets-Unnamed_878
Caption: The list of the specific gene sets analysed and their sources are available in **Supplementary Table 4**
Genes (5): ERBB2, PCNA, CXADR, SIAH1, NOL3

Column: NIHMS53739-supplement-6.xlsx-Gene_sets-Unnamed_879
Caption: The list of the specific gene sets analysed and their sources are available in **Supplementary Table 4**
Genes (5): C2, DNMT1, CMTM4, SAMHD1, PROM2

Column: NIHMS53739-supplement-6.xlsx-Gene_sets-Unnamed_881
Caption: The list of the specific gene sets analysed and their sources are available in **Supplementary Table 4**
Genes (5): MGP, CTPS1, SLC35F2, CHST2, C9orf40

Column: NIHMS53739-supplement-6.xlsx-Gene_sets-Unnamed_882
Caption: The list of the specific gene sets analysed and their sources are available in **Supplementary Table 4**
Genes (5): ABCD2, ID4, PIK3R3, TXLNG, NDC1

Column: NIHMS53739-supplement-6.xlsx-Gene_sets-Unnamed_883
Caption: The list of the specific gene sets analysed and their sources are available in **Supplementary Table 4**
Genes (5): NOTCH1, GMNN, DNAI4, TRIB1, NEDD4L

Column: NIHMS53739-supplement-6.xlsx-Gene_sets-Unnamed_886
Caption: The list of the specific gene sets analysed and their sources are available in **Supplementary Table 4**
Genes (5): STPG1, TJP2, CPD, ULK4, CATSPERB

Column: NIHMS53739-supplement-6.xlsx-Gene_sets-Unnamed_887
Caption: The list of the specific gene sets analysed and their sources are available in **Supplementary Table 4**
Genes (5): MAPK8, AUNIP, MZF1, ASPHD2, SMC4

Column: NIHMS53739-supplement-6.xlsx-Gene_sets-Unnamed_890
Caption: The list of the specific gene sets analysed and their sources are available in **Supplementary Table 4**
Genes (5): UBE2C, ERLIN1, OSBPL5, TAL1, CD1D

Column: NIHMS53739-supplement-6.xlsx-Gene_sets-Unnamed_894
Caption: The list of the specific gene sets analysed and their sources are available in **Supplementary Table 4**
Genes (5): NCBP1, LIG1, PHTF1, C5, NRAS

Column: NIHMS53739-supplement-6.xlsx-Gene_sets-Unnamed_896
Caption: The list of the specific gene sets analysed and their sources are available in **Supplementary Table 4**
Genes (5): KIF11, SNX24, RAB36, ITGB6, FRMD4A

Column: NIHMS53739-supplement-6.xlsx-Gene_sets-Unnamed_897
Caption: The list of the specific gene sets analysed and their sources are available in **Supplementary Table 4**
Genes (5): CEP68, DCLRE1A, KRT7, THRA, TEAD4

Column: NIHMS53739-supplement-6.xlsx-Gene_sets-Unnamed_898
Caption: The list of the specific gene sets analysed and their sources are available in **Supplementary Table 4**
Genes (5): GMFB, LAMB1, NF2, AFP, GRAMD2B

Column: NIHMS53739-supplement-6.xlsx-Gene_sets-Unnamed_903
Caption: The list of the specific gene sets analysed and their sources are available in **Supplementary Table 4**
Genes (5): TDRD7, ACSF3, FAXDC2, HERC4, TROAP

Column: NIHMS53739-supplement-6.xlsx-Gene_sets-Unnamed_904
Caption: The list of the specific gene sets analysed and their sources are available in **Supplementary Table 4**
Genes (5): GPR161, SAMHD1, FOXK1, CDC42EP1, ARHGEF26

Column: NIHMS53739-supplement-6.xlsx-Gene_sets-Unnamed_905
Caption: The list of the specific gene sets analysed and their sources are available in **Supplementary Table 4**
Genes (5): STIL, MOB3B, SKIL, HOOK1, ASAH1

Column: NIHMS53739-supplement-6.xlsx-Gene_sets-Unnamed_909
Caption: The list of the specific gene sets analysed and their sources are available in **Supplementary Table 4**
Genes (5): CDC20B, ARL3, USP13, KDELR3, L2HGDH

Column: NIHMS53739-supplement-6.xlsx-Gene_sets-Unnamed_910
Caption: The list of the specific gene sets analysed and their sources are available in **Supplementary Table 4**
Genes (5): NSD1, PSPH, SPTLC2, NIPA1, EIF1

Column: NIHMS53739-supplement-6.xlsx-Gene_sets-Unnamed_911
Caption: The list of the specific gene sets analysed and their sources are available in **Supplementary Table 4**
Genes (5): MITF, SFTPB, RCAN1, MPRIP, DUSP6

Column: NIHMS53739-supplement-6.xlsx-Gene_sets-Unnamed_912
Caption: The list of the specific gene sets analysed and their sources are available in **Supplementary Table 4**
Genes (5): ZNF320, RBFOX2, CLDN18, CASP6, SIRT6

Column: NIHMS53739-supplement-6.xlsx-Gene_sets-Unnamed_913
Caption: The list of the specific gene sets analysed and their sources are available in **Supplementary Table 4**
Genes (5): TYRO3, FLCN, MAST4, MSR1, KIF20B

Column: NIHMS53739-supplement-6.xlsx-Gene_sets-Unnamed_915
Caption: The list of the specific gene sets analysed and their sources are available in **Supplementary Table 4**
Genes (5): EPS8L1, FAT4, CREB3L2, STK4, HYOU1

Column: NIHMS53739-supplement-6.xlsx-Gene_sets-Unnamed_916
Caption: The list of the specific gene sets analysed and their sources are available in **Supplementary Table 4**
Genes (5): LMNA, CCL2, ERI1, UPK2, P2RY2

Column: NIHMS53739-supplement-6.xlsx-Gene_sets-Unnamed_917
Caption: The list of the specific gene sets analysed and their sources are available in **Supplementary Table 4**
Genes (5): HEXB, MAPK8, CPNE3, PTPN13, GPR108

Column: NIHMS53739-supplement-6.xlsx-Gene_sets-Unnamed_918
Caption: The list of the specific gene sets analysed and their sources are available in **Supplementary Table 4**
Genes (5): HLA-E, GRK5, DDIAS, SAT1, RABGGTA

Column: NIHMS53739-supplement-6.xlsx-Gene_sets-Unnamed_922
Caption: The list of the specific gene sets analysed and their sources are available in **Supplementary Table 4**
Genes (5): SCAMP4, SEPTIN7, PTGR2, IGF2BP2, LLGL2

Column: NIHMS53739-supplement-6.xlsx-Gene_sets-Unnamed_923
Caption: The list of the specific gene sets analysed and their sources are available in **Supplementary Table 4**
Genes (5): PLSCR3, ST3GAL3, CHD6, PABIR1, ADAM9

Column: NIHMS53739-supplement-6.xlsx-Gene_sets-Unnamed_924
Caption: The list of the specific gene sets analysed and their sources are available in **Supplementary Table 4**
Genes (5): RNF182, SP100, ZBED4, CDR2L, SMCO4

Column: NIHMS53739-supplement-6.xlsx-Gene_sets-Unnamed_925
Caption: The list of the specific gene sets analysed and their sources are available in **Supplementary Table 4**
Genes (5): SLC6A15, CEMIP2, ATM, DENND4B, CCAR1

Column: NIHMS53739-supplement-6.xlsx-Gene_sets-Unnamed_926
Caption: The list of the specific gene sets analysed and their sources are available in **Supplementary Table 4**
Genes (5): KDELR3, SH3YL1, PLCB4, CYP4F3, JPH1

Column: NIHMS53739-supplement-6.xlsx-Gene_sets-Unnamed_928
Caption: The list of the specific gene sets analysed and their sources are available in **Supplementary Table 4**
Genes (5): PUM3, DYSF, PRR11, TKT, RHOBTB3

Column: NIHMS53739-supplement-6.xlsx-Gene_sets-Unnamed_929
Caption: The list of the specific gene sets analysed and their sources are available in **Supplementary Table 4**
Genes (5): LTBP1, MMRN2, WDR18, LASP1, HSP90B1

Column: NIHMS53739-supplement-6.xlsx-Gene_sets-Unnamed_930
Caption: The list of the specific gene sets analysed and their sources are available in **Supplementary Table 4**
Genes (5): GPRC5A, AEBP2, FBXO4, DUSP9, RAD18

Column: NIHMS53739-supplement-6.xlsx-Gene_sets-Unnamed_932
Caption: The list of the specific gene sets analysed and their sources are available in **Supplementary Table 4**
Genes (5): TRAM2, ZBTB4, TMEM39A, NFE2L3, GLUL

Column: NIHMS53739-supplement-6.xlsx-Gene_sets-Unnamed_933
Caption: The list of the specific gene sets analysed and their sources are available in **Supplementary Table 4**
Genes (5): ST3GAL5, GTSE1, SPATA6, HSPB8, PPAT

Column: NIHMS53739-supplement-6.xlsx-Gene_sets-Unnamed_935
Caption: The list of the specific gene sets analysed and their sources are available in **Supplementary Table 4**
Genes (5): PIAS2, TMC5, ASAP3, VWA5A, MXD1

Column: NIHMS53739-supplement-6.xlsx-Gene_sets-Unnamed_939
Caption: The list of the specific gene sets analysed and their sources are available in **Supplementary Table 4**
Genes (5): HNMT, H2AC6, OBSL1, POLE2, MGAT4A

Column: NIHMS53739-supplement-6.xlsx-Gene_sets-Unnamed_940
Caption: The list of the specific gene sets analysed and their sources are available in **Supplementary Table 4**
Genes (5): GANC, XPNPEP1, DDIT4, PARVA, XPO1

Column: NIHMS53739-supplement-6.xlsx-Gene_sets-Unnamed_941
Caption: The list of the specific gene sets analysed and their sources are available in **Supplementary Table 4**
Genes (5): ELOVL6, ACADM, ACSF2, PIN4, HACL2

Column: NIHMS53739-supplement-6.xlsx-Gene_sets-Unnamed_942
Caption: The list of the specific gene sets analysed and their sources are available in **Supplementary Table 4**
Genes (5): CRIM1, SLC2A5, GGH, VAMP5, TRIP6

Column: NIHMS53739-supplement-6.xlsx-Gene_sets-Unnamed_943
Caption: The list of the specific gene sets analysed and their sources are available in **Supplementary Table 4**
Genes (5): ITGB1, RBM6, COL2A1, NUDT15, BIRC5

Column: NIHMS53739-supplement-6.xlsx-Gene_sets-Unnamed_946
Caption: The list of the specific gene sets analysed and their sources are available in **Supplementary Table 4**
Genes (5): LRRFIP1, CLN3, EBF4, RBM28, MRPL43

Column: NIHMS53739-supplement-6.xlsx-Gene_sets-Unnamed_947
Caption: The list of the specific gene sets analysed and their sources are available in **Supplementary Table 4**
Genes (5): DIPK1A, INMT, PTPN4, ATP8B3, MOB3B

Column: NIHMS53739-supplement-6.xlsx-Gene_sets-Unnamed_948
Caption: The list of the specific gene sets analysed and their sources are available in **Supplementary Table 4**
Genes (5): PDE5A, ANKRD16, CREB1, N4BP2L2, SPRR1B

Column: NIHMS53739-supplement-6.xlsx-Gene_sets-Unnamed_951
Caption: The list of the specific gene sets analysed and their sources are available in **Supplementary Table 4**
Genes (5): SLC8B1, NADSYN1, HIVEP2, NTN4, SPOCK1

Column: NIHMS53739-supplement-6.xlsx-Gene_sets-Unnamed_959
Caption: The list of the specific gene sets analysed and their sources are available in **Supplementary Table 4**
Genes (5): PAPPA, ZSCAN16, TMEM38B, SRXN1, PRUNE2

Column: NIHMS53739-supplement-6.xlsx-Gene_sets-Unnamed_960
Caption: The list of the specific gene sets analysed and their sources are available in **Supplementary Table 4**
Genes (5): ZNF506, MAOA, SEC61B, TSEN34, IDI1

Column: NIHMS53739-supplement-6.xlsx-Gene_sets-Unnamed_962
Caption: The list of the specific gene sets analysed and their sources are available in **Supplementary Table 4**
Genes (5): MOAP1, CALU, NMNAT2, MEF2C, SRD5A1

Column: NIHMS53739-supplement-6.xlsx-Gene_sets-Unnamed_967
Caption: The list of the specific gene sets analysed and their sources are available in **Supplementary Table 4**
Genes (5): CDCA7L, ANKRD17, MND1, TRIM3, DNER

Column: NIHMS53739-supplement-6.xlsx-Gene_sets-Unnamed_968
Caption: The list of the specific gene sets analysed and their sources are available in **Supplementary Table 4**
Genes (5): GNL1, ARK2C, ARHGEF17, CDC25A, AGFG2

Column: NIHMS53739-supplement-6.xlsx-Gene_sets-Unnamed_969
Caption: The list of the specific gene sets analysed and their sources are available in **Supplementary Table 4**
Genes (5): LONRF3, COL2A1, ERBIN, SLC25A21, COL1A1

Column: NIHMS53739-supplement-6.xlsx-Gene_sets-Unnamed_972
Caption: The list of the specific gene sets analysed and their sources are available in **Supplementary Table 4**
Genes (5): USP1, EFCAB11, BIN1, HADHA, NECTIN3

Column: NIHMS53739-supplement-6.xlsx-Gene_sets-Unnamed_975
Caption: The list of the specific gene sets analysed and their sources are available in **Supplementary Table 4**
Genes (5): SNRPB, WDR62, AIG1, PDGFB, SSTR2

Column: NIHMS53739-supplement-6.xlsx-Gene_sets-Unnamed_976
Caption: The list of the specific gene sets analysed and their sources are available in **Supplementary Table 4**
Genes (5): RACGAP1, KCNK1, KHDC4, BDH2, ALDH3A2

Column: NIHMS53739-supplement-6.xlsx-Gene_sets-Unnamed_980
Caption: The list of the specific gene sets analysed and their sources are available in **Supplementary Table 4**
Genes (5): ACSL3, MLLT6, GAS2L3, PRKAR1B, SLCO2A1

Column: NIHMS53739-supplement-6.xlsx-Gene_sets-Unnamed_981
Caption: The list of the specific gene sets analysed and their sources are available in **Supplementary Table 4**
Genes (5): ACOT7, CDC42EP3, ING3, WDR5B, SMN1

Column: NIHMS53739-supplement-6.xlsx-Gene_sets-Unnamed_985
Caption: The list of the specific gene sets analysed and their sources are available in **Supplementary Table 4**
Genes (5): DBF4, DMGDH, PGAP4, EMP3, CCNE2

Column: NIHMS53739-supplement-6.xlsx-Gene_sets-Unnamed_987
Caption: The list of the specific gene sets analysed and their sources are available in **Supplementary Table 4**
Genes (5): AMIGO2, LRRFIP1, ITGA3, IFIH1, PDGFRL

Column: NIHMS53739-supplement-6.xlsx-Gene_sets-Unnamed_988
Caption: The list of the specific gene sets analysed and their sources are available in **Supplementary Table 4**
Genes (5): MCC, MET, SETD3, LAD1, PLD1

Column: NIHMS53739-supplement-6.xlsx-Gene_sets-Unnamed_990
Caption: The list of the specific gene sets analysed and their sources are available in **Supplementary Table 4**
Genes (5): LIFR, ZNF738, CNOT7, IRX5, TCOF1

Column: NIHMS53739-supplement-6.xlsx-Gene_sets-Unnamed_992
Caption: The list of the specific gene sets analysed and their sources are available in **Supplementary Table 4**
Genes (5): NEURL1, SYNE2, TMEM47, TCF4, GSR

Column: NIHMS53739-supplement-6.xlsx-Gene_sets-Unnamed_994
Caption: The list of the specific gene sets analysed and their sources are available in **Supplementary Table 4**
Genes (5): TLK1, HSPA1A, PTGDR, MAFB, CIBAR1

Column: NIHMS53739-supplement-6.xlsx-Gene_sets-Unnamed_995
Caption: The list of the specific gene sets analysed and their sources are available in **Supplementary Table 4**
Genes (5): ALDH16A1, FHOD3, BBX, DUT, DMD
